Source: Rummagene, which extracts columns of genes from supplementary tables. Genes are given as human symbols even where the study used another organism, and not in the table's order.

Genes (55): SHMT2 ETV5 CHAC1 TSC22D3 GPT2 LARP6 BCAT1 SLC6A15 DRD5 HBP1 GAREM1 IGFBP3 PCDHA9 MAP2 S100P SESN2 SLC51B DUSP5 CEBPB THBS4 MEF2B SLC1A4 ARHGEF2 TAF4B STK40 ETV4 KCNJ5 FUT1 ASNS CDKN2B MTHFD1L RCN1 MACROD1 GCAT FUT3 INHBE SNTB1 SLC6A9 STXBP1 HSPA13 KLHL29 BEX4 MICALL1 MTHFD2 PRPH STC2 SMOX PIP4P2 WARS1 SPIRE1 NIBAN1 TRAK2 ARG2 COG5 LRRC49
Column: 41419_2024_6961_MOESM1_ESM.docx-0-Gene

Genes (12): TNFRSF21 ELF3 G6PD REL IRF4 JUNB MYC BCL3 GSTP1 IRF7 BCL2L11 RELB
Column: 41419_2024_6961_MOESM1_ESM.docx-1-Gene

Genes (15): PRDX1 PRDX4 GPX2 PRDX2 SOD2 PRDX5 GCLC GCLM SOD1 PRDX6 GPX3 PRDX3 GPX1 GPX4 MAOB
Column: 41419_2024_6961_MOESM1_ESM.docx-2-Gene

Paper: PMC11303387
